Paper: PMC11581869
Source: Rummagene, which extracts columns of genes from supplementary tables. Genes are given as human symbols even where the study used another organism, and not in the table's order.

Column: Table1.xlsx-Supplemental_Table_6-Gene_name
Genes (44): PLA2G7 FABP1 RNF125 ERRFI1 LONRF1 CYP2U1 GJB6 SLC25A45 LAX1 HAMP SMIM10 ABHD2 BEX1 ABCC8 TSKU GSE1 CYP1A2 FRMD1 GHR AIF1L NKD2 RPS6KL1 PREX1 CHN2 DIAPH2 SDC1 KLHL4 NPC1 STAT5A SYTL4 SMYD1 DGAT2 CLDN8 THNSL2 ZNF804B AKR1C8 APCS SLC1A4 CYTH4 KIAA0408 SLCO2B1 SAMD12 ATP8A2 SLC46A3

Column: Table1.xlsx-Supplemental_Table_7-geneSymbol
Genes (283): HOXA5 TFAP2D NR1H4 FOXF2 NR6A1 ARID5B SP2 SRF SMAD2 ZNF350 RBPJ THRB DDIT3 GFI1B PBX2 EOMES HOXB7 FOSB STAT4 MLXIPL TP73 ESRRA FOXC2 RORC SRY PPARG IRF5 MBD2 NR2F2 HIC1 USF2 HEY2 IRF3 ESR2 TP63 POU3F2 IRF4 CBFB STAT1 THRA FOXA1 NEUROD1 FOXO3 HOXA13 DBP PLAG1 HES1 TFAP4 HOXA10 EGR4 NR2F1 ELF5 MAX SP4 HNF1B EPAS1 RXRA POU2F2 RFX1 MYC NFKB2 NKX2-1 NFE2 ATF6 RREB1 GFI1 IRF2 POU5F1 EGR1 ARNT2 MAFK HESX1 LHX3 KLF4 KLF8 ZBTB6 CEBPB IRF7 TAL1 KLF1 TGIF1 ESRRG BHLHE40 NR1H2 FOXF1 PPARD NFKB1 NR1I3 FOXO1 PTF1A RORA REL IRF1 NFATC1 E2F6 NR4A2 FOXI1 YBX1 NR3C1 PAX2 TCF7L2 FOXJ3 POU4F2 SREBF1 PLAGL1 WT1 ZNF148 ELF2 SOX17 TFAP2A ELK4 NR2E3 NKX2-2 REST MECOM ZFX ZBTB33 HNF4G PBX3 SPIB HMGA2 NFYC NR0B1 PKNOX1 NKX3-2 ATF1 FOSL1 HSF2 TP53 TBX3 EHF TWIST1 STAT2 STAT5B NKX3-1 HOXC6 E2F1 SREBF2 ETV5 HIVEP1 ETV7 EGR3 MYOG IRF8 E2F3 NR2C2 TEAD4 HOXB8 CREM PGR E2F2 ZNF143 NR2C1 PBX1 ESRRB ZNF423 VDR HOXC8 TLX1 CUX1 CEBPE ONECUT2 E2F4 MAFA TFAP2C TCF3 TEAD3 MAZ NR1D1 FOXQ1 RFX2 SOX2 POU3F1 FOXM1 FUBP1 HINFP CREB1 RUNX3 NR5A1 ESR1 MEF2A EGR2 ZFHX3 RXRB RXRG PROP1 INSM1 NR2F6 SMAD1 ETS1 HLF BCL6 RELB AR NFIL3 CEBPD NHLH1 ELK3 SOX9 YY1 HAND1 STAT5A RFX3 KLF15 RARG IRF9 ALX1 TBXT NR4A3 GLI2 TCF7 FOXJ2 BHLHE41 POU6F1 HOXD10 NFYA SOX4 ZBTB18 BMAL1 MEIS2 ZNF219 ONECUT1 RARA ETS2 ZBTB7A FOXA2 MEF2D NR1I2 RELA CEBPG CEBPZ POU1F1 NRF1 PURA BACH1 ATF5 NFAT5 AIRE ENO1 MZF1 HSF1 NFYB SPI1 TEAD1 MEF2C GLIS3 FOXD3 PPARA MTF1 GLI3 HOXB6 FOXD1 STAT3 ELF3 ZBTB7B E2F7 FOXC1 XBP1 EBF1 STAT6 ARID3A HOXB1 ERG HOXA1 JUND HLTF FOXA3 CTCF GABPA CDC5L NFE2L2 PRDM1 TBX2 ZBTB4 USF1 MEIS1 GLI1 SP3 SP1 HNF1A KLF3 TFCP2 HNF4A

Column: Table1.xlsx-Supplemental_Table_8-Name
Genes (9): PPARA RORC HNF1B ESRRG HLF NFIL3 FOXA2 NR2F1 PPARG
